Paper: PMC8777542
Gene lists read by software from the paper's tables and supplementary files (Rummagene). Names were converted to human gene symbols, whatever the organism studied; row order is not kept.

Column: 12672_2021_Article_434.nxml--TFs
Caption: enriched pathway and biological process of survival-related CMS genes, we explored in Metascape website [**1**]  Selected 52 genes with CMS1-related significant change performed TF enrichment in Knock TFTFAP4TP53CREB1PTENGATA2TP63FOXM1FOXP1NR2F2POSTN
Genes (10): FOXM1, FOXP1, CREB1, TFAP4, TP53, PTEN, GATA2, TP63, POSTN, NR2F2
